Paper: PMC8879138
Source: Rummagene, which extracts columns of genes from supplementary tables. Genes are given as human symbols even where the study used another organism, and not in the table's order.

Column: DataSheet1.docx-0-Gene
Caption: Click here for additional data file
Genes (10): CENPA, GPC1, NUP155, CLDN9, NUP85, GPI, CDK1, PSMC4, PDHA1, PFKM
